Paper: PMC11508026
Gene lists read by software from the paper's tables and supplementary files (Rummagene). Names were converted to human gene symbols, whatever the organism studied; row order is not kept.

Column: genes-15-01310.nxml-Table_3-Gene
Genes (20): ASH1L, CACNA1C, CDH23, CDKL5, CHAMP1, CIC, CNKSR2, CUL3, DDX3X, GATA3, HIVEP2, HUWE1, KDM6B, MED13L, NFIX, POGZ, SHANK3, SOX5, SPAST, TLK2
